Paper: PMC12569062 (part 1 of 2)
Source: Rummagene, which extracts columns of genes from supplementary tables. Genes are given as human symbols even where the study used another organism, and not in the table's order.

Column: 41467_2025_64778_MOESM4_ESM.xlsx-Basal_cells-gene
Genes (1657): DAPP1 BDKRB2 GFRA1 DAB2IP ZCRB1 TMEM25 TEX10 PM20D2 CA10 SLC1A5 PROSER2 LAPTM4A C11orf16 NOP53 HMGXB4 SNAI3 CEP68 TMEM191B SF3A3 C3orf52 EPC2 TRIML2 PSMB10 CYP24A1 LYN CRACD CAPN13 IDO2 SSR4 PLA2G2C TIGD2 NUDT10 R3HDM2 TP63 LAMA3 CCDC34 IFT27 DYNLRB2 FZD5 ZNF322 SELENON SLC2A11 COL18A1 UBXN11 NBPF11 PCDHGA5 CTXN1 ANKRD29 EAF2 RPL37A MISO1 NINL IL1RAP HAUS4 RPS7 RGMA EPAS1 SIX2 POLR3K RPL8 C11orf97 TMEM69 CTDSPL CD9 DNAH9 RNASE7 NUDT18 PLAC9 H3C10 EVPLL RYR2 DDB2 JAM2 RAB4A CXCR4 SPATA33 PSG5 GSTA3 TMC5 ALDH1L1 CNBP EFNA1 HTR3B ASXL3 LHFPL6 RPLP2 LCTL LFNG EID2 CDCA7L RSL24D1 MT3 SBF2 GJC2 PAX6 C2 SNRPD2 B9D1 NTRK2 TUBA1B LRRC71 PARP3 ZNRF3 HAL SMDT1 MMP2 CYP2B6 NDUFB2 RP2 PAK6 ZFP36L1 CCDC112 ACAP3 MUC20 RWDD1 HLF CFAP141 TUBA4B MDFI CCDC81 PTPRG BMP7 THSD7B RBBP8 CLDN7 PRXL2A ETS2 CALD1 PLD3 RP9 CFAP161 SLC5A8 FJX1 SCGB2B2 SEMA3F HOMER3 CFAP221 RNASE1 CTTNBP2NL TREM2 ODAD2 TMPRSS3 DSP CAPN5 CDC25A TRMT112 LRRC4 TCEAL7 RAB40C B3GNT4 RPL18 GLI3 CDKL2 MAMDC4 HROB CLDN3 CEACAM5 FAM181B PNMA1 ZNF816 CDH3 CLIC5 TAGLN2 EMP3 ACTN1 LRRC7 SCIN RPS14 DAW1 ANKRD37 NINJ1 SEMA6D GJA1 SAMHD1 ANXA3 CDK4 GCK RPL6 PKN1 SVIL TMEM236 SUMO2 TMEM125 GSDME NTF4 POC1B PSAT1 TSPAN15 MRTFB HMGB1 PIK3IP1 ENPP3 RPL7 PLEKHB1 DDX6 FAM124A KIF9 SEL1L3 CALM2 POR CIB2 SRPK3 SAT1 ACKR2 BCL11A INKA2 C6orf118 HSPA2 TSPAN5 NDUFAB1 FAM216B CFAP210 SEMA4A SLC51A LGR5 ATOX1 SLC7A14 MFAP4 CD53 PLAC8 DCAF5 EFHC2 EML3 UBXN10 DNAJA4 TTC36 DBI ZNF365 SPRED1 METAP1 CACNA1F DKK3 NOC3L ATP6V0C ARPC3 ZNF395 DYNC2LI1 KIF5B PRNP SPRY1 SHOC1 TNFRSF11B DNALI1 CNN1 KCTD17 WNT6 IP6K2 SEMA5B MT-CO3 TRIP13 SLURP1 ZRANB2 SLC16A9 C1GALT1 SKI LHFPL2 TCEAL8 PNLDC1 KCNG1 CAVIN1 MYL6 TDRD1 SLC3A1 TIMM17A ENTPD3 IGSF3 CBX1 WNT4 RTL8A RAB34 CC2D2A NDUFB1 HSP90AA1 LRRC59 SPAG6 SLC38A5 BLMH TAX1BP3 SMIM22 NUCB2 ANKDD1B GSN CHST9 SLC35D2 GABPA SAR1B MAPK7 RPL36A ZNF334 HACE1 CPA6 CIBAR2 MTCH2 HYDIN CDAN1 WDR1 C22orf15 DRC1 PLEKHH3 TSNAXIP1 FOXA3 VHL IFITM3 MROH9 PTPRZ1 SCGB2A1 CFP TRIQK BICDL2 MAP3K19 ALCAM SMIM5 DNAI2 MYBPC3 RBM44 PTS UGT2A2 HDX MGST1 UGT1A1 IK NPTN EGR1 S100A2 WFDC5 SERPINF1 PDK3 RASSF6 ITGB2 PKIB SDHD COX5A IDH2 CTSF AGPAT1 LTB4R ATP6V1D CATSPER3 STXBP6 SLC12A4 CYB5A ATMIN RPL26 SPATA31H1 BEX2 INKA1 SEMA6C CALML4 MSMB ZNF487 NDP HOATZ YWHAH ARL4D TSPAN4 RSL1D1 TGFB1I1 COL7A1 RPL3 SPMIP8 SNCG SPATA4 MEFV ARLN KEL AMOTL1 TMTC1 TMEM45B HYI NDUFA7 ATP1B3 LARGE2 MPEG1 PPFIBP1 TMEM52 NFE2L2 SOWAHB CD180 SLC3A2 SLC52A1 DEGS2 BLVRB PLEKHA6 CACNA2D1 MORN2 KRT19 PPP1R9A TMTC3 NFIC TIPE1 BRME1 UCP2 DNAI1 CRYM SCPEP1 ARPIN DLK2 CIB1 ITM2A RPS20 FN1 LEPR RASSF10 ATP6V0A4 HP1BP3 SHMT1 TSPAN8 ITGB5 POU5F1B TRAPPC9 OAF SPRY2 HAP1 MTMR14 SHMT2 SIKE1 PSME2 SRPX RBAK STAC2 TXNIP PCNP CNDP2 DERL3 RPL23A ATP2A3 KBTBD11 SALL2 POSTN HGD TENM4 TMEM231 MFAP3L CEMIP FHAD1 MISP MPST COL12A1 CFAP65 RMDN2 ORMDL2 SPINK5 MSI2 COL4A5 GABARAP DENND6B RPL30 CFAP276 SRI IRS1 PABPC1 BAG2 PTGFR ERBB4 NECTIN1 ATP5F1E SNX15 PLK1 CEP170 SLC31A1 VGLL3 DNAJC12 MS4A8 PIK3C2G TSC22D1 SACK1B SPRY4 SH2D3A LMNTD1 EIF3L GNAS RPS23 MPC2 SNORC CFH SEC14L5 RPS8 PODNL1 DRC9 PSME3IP1 SETDB2 GYPC PMEPA1 C14orf93 EGFL8 MUC16 ADGRF4 RTN2 MSLN FST MTLN MCMDC2 PTPN14 LRRC26 CLIC1 SULT1C4 PGCKA1 ZFYVE21 UNC13C SCAND1 RSPH10B2 POC1A RDX DIO2 PSENEN BAZ1B PTPRF PJA1 CFAP44 RGCC TBC1D17 KLHL3 FAM81A RPS3 RPL32 FBXO36 APOD SERPINB1 ZNF703 SLC1A4 RPL14 OCA2 GPC1 ST6GAL2 FMN2 ADIRF EDIL3 RPL23 SPARCL1 FOLR1 TMSB4X DUS3L ASH2L PDE7B SLC35F4 PI3 SEC14L3 FER1L6 ALDH3A1 MPHOSPH6 CTSV JAM3 CFAP107 CIMAP3 DIPK2A CRISP2 JAG2 CYSRT1 BMP4 RGS4 PPOX SHISA6 ANXA8 NUCKS1 LDLRAD1 SV2A CIAO2A SPATA17 SPTBN5 DBP NBEA GJB2 GRIN1 GPRC5B SOD3 ZSCAN4 TMEM210 CDH13 HBA2 AR RPL35 SERPINB6 LGALS7B SLC47A1 PGP MYCBPAP MYOZ1 AEBP1 RIC3 TBX4 SMIM7 XPC IGFBP5 CIITA RPS12 BLCAP NQO1 TRO SPRR3 MUC15 GPR162 MB CSMD3 FTSJ3 KCNN2 FLRT3 HMGCS2 SCN2B CACNG6 CCDC178 ANKFN1 KRT15 RPS27 ZNF445 ARHGAP23 FLOT2 SNTN HEATR6 CDH2 REXO1 LCAT FKBP7 TNRC6B TRIM36 APP GNPDA1 FSIP1 TRIM29 LAD1 VIM HIVEP3 CD59 ZFYVE16 DSG3 SYNPO2 CDK6 PPP1R42 PDLIM7 ROPN1L ALDH3A2 PCOLCE2 RIN1 SULF2 KRT5 ADAM12 PML C1orf21 NRG1 ST3GAL6 CLK4 ID1 DAPK1 CCDC187 SPACA9 TMEM237 RPS15A RRAGD RAN KISS1 LAMB4 THUMPD2 LGALS3 MAN1C1 BEND6 GOLM1 TFAM RPS19BP1 CFAP157 RIPOR2 DAPL1 KCNJ15 OR5AU1 CYS1 NME5 CTSK TSPO CNTN1 TEF MARVELD1 OLFML2A FAM81B EFEMP2 DNAI3 GPR87 EFCAB10 LTBR NID1 TMEM178A SLC2A4RG BCL2L2 CLSTN1 DNAL1 TUBB4B CCDC170 DYDC1 RPS21 SMIM14 GMDS ZNF615 CD84 SLC38A8 SOX6 GLTP GLUL CH25H DPF3 OXR1 USP28 RPL10 BCL2L1 MAP3K9 FKBP9 VSNL1 UNC80 NFATC2 NOX5 CSGALNACT1 ARHGDIB G0S2 CDYL2 KMT2E CERKL RPL12 CIMIP1 MATCAP1 CIMIP2B SEMA5A QTRT1 CA11 BIK SLC9A2 SLC6A6 A2ML1 NSG1 CFAP144 ACP7 RNF183 DYDC2 TINCR TARS3 ING4 EPPIN-WFDC6 SPMIP6 OLR1 PRRG4 SLFN11 NIPSNAP3A CFAP96 SYTL2 RPS9 MUC21 ANKRD40CL SESN3 GSTA1 KIAA1143 CYP2A13 SLC7A7 DLGAP5 BCAS1 ETV1 CNOT11 HYKK ADRA2A TRIM16 RPL21 PRR13 CCDC190 THOC3 MKX ST7L RPL13A PLEKHG7 NMRK1 GAN RGSL1 INSIG1 PLEKHA1 ARHGEF38 HS6ST1 AGER SPON2 RAB11A ADGRE5 COL24A1 MBIP GRTP1 PLEC OR7G2 LY86 SFN ARHGAP24 BRPF3 NAB2 CFAP43 CHRNB1 NGFR MOB2 ESCO2 ZNF219 MGAM MRLN SHC4 IGFBP4 SP140 SERP2 KIAA0319 PADI1 NRG4 ZSCAN16 COPB2 TSPAN33 IER2 NOTCH1 SLC17A8 CCDC3 OR6J1 LSAMP ZBBX FLNA UBE2T OBSCN STKLD1 RUMY1 ZBTB44 PDZD9 HSPH1 CFAP299 TRPC1 MIPEP SGSH SPARC ABHD12B MANEAL MAPK15 RAB3B NRG2 ASZ1 RAPGEF4 APOO PERP PHYHD1 IFT172 COBL KLB BAIAP2L1 CAPN2 NPM1 MRPS25 ULK3 ZNF492 AQP7 PTPN13 PRSS23 RHOC ISG20 RSPH9 PCDH7 GSTA5 NFIA ADH4 SFTPB KIF23 LGR6 DCN POU2AF1 ZFHX4 GPHA2 CEP85L KRABD2 HNRNPR TXN IFT56 POU3F1 FBXL17 APC HEPACAM2 MT1X AOPEP SELENOM ZFTA EFEMP1 DHRS3 FAM114A1 SATB2 SYNGR1 KDM8 MRPL33 DCAF4 ZFHX2 FHL2 KRT24 CFAP57 RAMP2 LRRC10B CLMB FCN1 POGLUT1 CLCC1 LYNX1-SLURP2 IQGAP2 SNX20 TFAP2A CCDC125 MPV17 ERICH3 SPINDOC WSCD2 PKIA C10orf143 STX7 SOHLH2 IL33 CSRP2 MEGF6 IFT22 CRK S100A4 KANSL1 RAB11FIP1 SPOCK3 IRAG2 ARFGEF3 LRRC2 FNDC1 PAK5 MARCKS PLP2 SKA1 LRRC18 H2AJ RPS6 USP18 MORF4L2 EPB41L4B ISLR SULF1 SNRPF ARID5B TEKT4 SLC25A21 SPAG1 VMO1 SLC5A9 TCF23 MPZL2 OBSL1 LRIG1 CDH11 FGF11 RACK1 APOBEC4 IKBIP SYTL5 CDK18 CFAP206 AJUBA ENTREP3 NEURL1B CENPM ANKUB1 ANOS1 TSLP RPS17 RPL35A MXRA5 LRP4 RPS4X ANXA8L1 GYPA GSTM3 TMEM59L WFDC2 ADGRL2 PNMA8B SERPINH1 MUC1 DACT2 RRAD FAM186A MCAM SELENBP1 SERPINA1 DNAH5 CENPW PLPP3 GRID1 FBP1 GFPT1 C21orf58 C16orf54 EFCAB12 SPAG17 RPL29 NXN IMMP2L SLC38A11 MYEF2 MIB2 PLXNA2 PRR15 AMER2 CYP11A1 FBLN1 CX3CL1 LAMC1 LYPD2 COPZ2 LRP2BP AKNA MEX3D ENPP2 SRCIN1 ABCA12 PAX7 TNS4 RERG ZNF841 ASAH2 COX17 IER5L DLX3 CHI3L1 HSPA8 NANS AZU1 FYB2 ELFN1 ANKRD45 TMPRSS11F CSKMT SLC25A12 OSMR PNISR ATF1 RAD51AP2 LMCD1 SPA17 CYP2A7 DMBT1 EDARADD JUP CFAP90 KIAA1217 LCA5L ASPH ROBO1 TMEM198 SDC1 DNAI7 RPL31 ALDH7A1 RNF130 ZBTB38 HID1 C1S TXNDC17 COPS7A LRRC23 RGS22 DZIP1L VEGFC WASF2 LMO4 UBL5 DLEC1 NDUFAF3 RIBC1 LAMB3 SEMA4B FBXW9 FGF5 SLC27A2 CWF19L2 ARSK YPEL1 TSR1 TM2D3 TC2N SMIM3 DHRS13 IL2RB TRPM3 STAT2 EHBP1 UQCC2 SHC3 TGFB2 ERVW-1 RPL37 RSPH4A EDNRA ZMYND10 ZNF474 SLCO4A1 WDR83OS FMO3 MLF1 IGFBP6 GPR160 PDGFD CYP2W1 TRPV6 MAP2 TMEM232 MATN3 DPF1 RAB14 EBF4 SYTL3 LRP1 ACTB ACKR4 ITGA3 LAMTOR5 S1PR5 CRACR2B ATP8B2 DUSP4 ANGPTL1 TMEM184A FOXE1 RPL34 SARAF INAFM1 OR7D2 PARD6G FGGY RAB13 MTURN NUCLEOLIN LDAF1 COL14A1 LAMB1 ARPC2 SLAMF7 CD24 PRODH AMIGO2 TBCD SULT1E1 NEK5 ACAP2 SUSD1 DNAH12 RPL27A OR5H14 RGMB SLC1A6 APPL1 SLC44A2 FAM227A BPIFB1 NOL3 KIAA2012 STK26 KHDRBS2 IL34 PHF1 PLA2G10 CDT1 GTF3C6 C1QTNF1 MCOLN2 TBC1D1 PGBDF LRWD1 RBMS3 NCF2 DDIT4 LYPD1 NCK2 DKK4 C1orf141 CACNB4 PCDHB11 LDLRAP1 MYL6B IDH1 ERAP1 ZMYND12 TCF7L1 GRB10 C11orf58 LEAP2 C12orf56 RPL15 LRRC46 RPL24 MATN2 IDS XRCC6 P3H3 EZR NAA25 CNN2 ZNF347 COL17A1 MYO6 SMOC2 IFT43 VSTM4 HSD17B2 IFI16 DYNLT1 COL4A6 COL28A1 CDKL5 GJB3 FAM229B CAPSL IGSF1 SYDE1 DMGDH ADCY9 PLAG1 CCDC47 ANXA7 CCDC146 PTPRD ADGB ARRB1 PAX9 TSPAN7 NKD2 PENK MYO15A CFAP46 TBL1Y KRI1 DNAAF6 CLDN19 FLVCR2 FGFR2 GOLIM4 NTN4 FBXO17 CCN1 MYH14 TPRA1 SLC25A26 GPX3 SLC7A8 RPLP1 C1orf162 DRC12 KATNB1 RIBC2 TXNRD1 NUAK1 IGF2R DRC2 FNDC4 FERMT1 C8orf82 ATP1A4 ATF4 GSTA2 S100P LUZP2 RPL7A LRIG3 CROT CD40 B4GALT5 LTBP3 LIPF SLC23A2 RRAS RPS18 KCNK15 CDC16 TMEM98 IFITM1 ANXA11 PLCB2 RGS14 MECOM TPPP3 HACD1 SRPX2 NDUFB3 PBX1 SENP8 PECAM1 GON7 STN1 TBCK EPHA1 AHCYL1 CFAP77 DNAH10 ZNF653 LAMP1 UQCR10 C11orf52 TPRG1 DST TUBA1A COXFA4L2 ATP6V1B1 CRYZ RPS3A GK FMO2 KIRREL1 FKBP6 OSCP1 SERTAD4 NFIB GPR27 GALE MACROD1 AFAP1L2 DRC10 CPXM1 H2AC8 FGFR1 PCDH19 SERF2 ICAM4 ERO1B CHRNA9 SAPCD2 MICALL1 NHEJ1 EPCAM UAP1 DYNLL1 PRDM6 TFDP2 SACK1D RPS5 NT5C CHRDL2 CACHD1 ARK2C SEMA6A CCDC89 PDE5A CD99 LEKR1 SMARCA2 FAM162A MGP TMEM168 KCNJ2 KDM1B AQP3 RPS19 GADD45G NTS NBL1 EEF1D KIAA1958 CFAP263 FAS SESTD1 SAA4 RPS28 ACHE PGLYRP4 MRPL14 CERCAM RCOR3 KCNC4 RDH12 RPA3 MAP1A TMSB10 NEK10 BTG4 ACSL6 GSTA4 FZD1 FMN1 ZSCAN25 ZNF543 POLR1D EGFR FAM3D BCL11B DLX6 RPL41 NCCRP1 ZNF382 ZNF146 ECE1 ETNK2 PSCA PLAAT3 CPNE8 FGFR3 EVC2 ARPP21 SOWAHC TSPAN1 MLPH ATG9B ANXA1 ASB14 RASSF9 ERLN FCHSD1 SEPTIN3 LRRC34 PER3 NRCAM ITGA6 HCFC1R1 BEX3 LIMA1 SERPINB11 SOX15 PLS3 ITGB4 AKAP14 SYT5 SLC22A15 TNFRSF19 CCDC69 MAML1 WFDC3 HBA1 SYNPO2L MYL9 PTGFRN PROM1 ERVMER34-1 MMP16 TCF25 KIAA1614 LAMA5 CRIP1 RPL10A INHBB SEC14L4 COL3A1 EPPIN RPTN LILRB4 RPS27A SYNM RPL39 ENPP4 SYT7 GTF2H2C PDCD1LG2 CLDN1 CAVIN3 CDON TACC3 LOC102724197 ETV4 FNTB SMIM15 MYOF STRBP HDAC3 UBE2D3 MNS1 PIERCE1 BDH1 THOC6 CFAP298 COCH FKBP10 CALM1 RNF217 MYC SMPD2 TLR3 STAG1 PCP4L1 BTF3 CAVIN2 LEMD1 WDR74 LRRC8A SLC6A15 CDS1 ELN AFF3 PLAAT4 SHROOM3 MSN GAMT CCDC39 RHOQ CLINT1 TMEM204 ARHGAP35 AHNAK TAFA3 KCNF1 LDHB TPM1 NPPC PCDH17 MOBP AK1 VNN2 IYD CASKIN2 HDAC11 FGF9 WNT10A NTF3 PIK3AP1 RASSF8 DTD1 ADGRD1 CDKN1C KCND1 NLGN2 FAT2 GLIPR2 ZNF570 RAB7B LXN TFF2 CYYR1 DNAJA1 KRT31 SERP1 SNAI2 EEA1 THSD4 RPL4 RSPH1 IER3 TSHZ2 HBB NEK2 TAC3 PHF3 UBE2QL1 ADAMTSL5 STMN3 PKP1 PDPN DNAAF1 TENM2 VAMP8 YAP1 IFI27L2 TCEAL9 RGPD5 DCUN1D4 SLC44A4 GADD45B ALDH3B1 CHN1 PIGA BTBD19 F3 SERHL2 PIP4P2 TMEM39B DHX30 TECPR2 OMG TEKT1 UGT1A6 CP LCP1 PLA2G1B SMPD3 TNS2 ZNF385A DSC3 NT5DC2 TNC RBM24 SPTSSA MED10 SLIT1 C1R AGR3 DPYSL3 ARHGEF19 LRRN1 KITLG RBFOX2 RPL36 KRT17 BCAM PLEKHS1 DHRS9 SAXO2 CHST4 NRP2 SPON1 FAM221A EPDR1 EFNB1 RHOD ZNF25 TCEAL2 RBM47 NDUFV2 ARMC3 RPL13 RPS25 KAT8 CHRNA10 MEI4 BTG2 TTPA FAM169A KRT80 PIK3R1 NDN DGKA CPAMD8 BSPRY HAS2 TRIM2 DSG2 ALDH1A2 SPAG5 RSPH10B SOWAHA NPM3 SNCA NR2F2 IRF6 SOX2 KIF20A PLEKHA4 CFAP45 LOXL4 RIPOR3 PIGR SCCPDH RPL5 CLUL1 FRMPD4 UNC79 GLT8D2 PUS7 PHLDA3 LTBP4 MPPED1 MARF1 IGSF8 GPR155 EPHB6 SEPTIN10 RPL11 CEACAM7 LYZ CELSR2 CLUH FAT1 CTSS LTB4R2 ITGA2 CKMT1A MFSD6L CFAP300 OR2L5 NUDT11 RPS15 ASH1L CDCA4 LRRC75A SNX31

Column: 41467_2025_64778_MOESM4_ESM.xlsx-Basal_Proliferating-gene
Genes (1620): RAD51C ZFAND6 PPP2CB IQCK GINS2 PLS3 RACGAP1 RCC1 FABP5 NEDD4L IMMP1L NDUFV3 GABARAP PRTFDC1 STXBP5L PPP1R14C RPL17 IMMT DNAJA4 GLO1 RNF207 MAMSTR OR7G2 RPS15 SYT7 RPS23 FCHO1 NASP MIEN1 TPI1 ENAH TIFA HADH EIF4A2 TFAM NUCKS1 SLC51A PPP1R36 ALDH3B1 CAPS SPMIP8 CHN1 CFAP95 EPPIN IRAG1 ROGDI GJB2 ATP6V1D ZFAND5 DHRS7 FIGNL1 AKAP19 DNAI1 CEACAM7 CKS2 FNDC11 CERKL PAQR6 RPL23A DNAJB6 TTC39A SLC5A9 MASP2 MELK SLC9A4 C9orf72 SYCE2 RPS2 PKP1 RGSL1 FAM111A CFAP53 CCDC102B DUSP10 ARHGAP31 LSM4 FAM229B PTPN7 CIMIP1 RAD54B RP1L1 CACNA1F FGFR3 ADGB SNRPA OMG GSTZ1 RPL26 CDCA4 TSPAN8 STAP1 ZNF692 TMF1 ATAD2 TNC RAB11A PDPN UQCC5 CHEK1 FAM13B FANCI DSP CAMK2B NME9 THOC3 PPP4R3B ARHGAP11A PARP1 FBXL13 TTC9 SPATA6L SHCBP1 CENPP SARAF BUB1B ATP5PF SEC14L1 EIF4EBP1 LRRC43 GAMT VPS26A NME5 ATP5PD ANAPC11 TNFAIP3 NCAPG CENPQ DRC12 ZDHHC12 KLC3 PMS2 GTSE1 TSPAN3 CLDN3 ADISSP LTBP4 BBS12 TMEM220 UQCRH CABCOCO1 STAR CENPX CCDC125 SLC26A8 PPP1R9A ADAMTS13 AKIRIN1 GBP2 SCN2A PLGRKT PDIA6 LDHB REV3L PRSS23 RPS20 ACVRL1 PSCA RTKN2 RAC3 MTHFD1 BASP1 DOCK4 DBF4 KIF14 QRICH2 OR2M4 TROAP C6orf118 DUOX2 TMEM237 KIF27 PCDHA12 TAF15 MYOM1 ROPN1B SEPTIN4 CCDC181 TRIM2 PDGFRA HMGXB4 NUDT8 BEX3 CAT NME7 DUSP14 TUBA1C SPA17 SYTL2 TMPRSS3 SHE LDLRAD4 PCLAF ASCC3 CA12 FAM111B GSTM3 CLSPN SNRPD1 CENPU TCP11L1 SLC35G1 TKT MDH1 MICAL1 TRIM8 DNAH11 NCAPD2 DYNC2LI1 BBOF1 CTBS LRRC34 EFHB ZWILCH GLIPR1 SAPCD2 PLCXD3 HPX CDCA8 CRACDL SESN1 IFT54 COQ2 SOX4 SPAG17 SASS6 CKS1B CMSS1 AURKB RIPOR2 SLC22A23 CCDC170 PAPSS2 RPS24 UFC1 RPL3 ST13 QPRT VIM GGH TIMELESS ATOSA SETD1A PCDHGA9 RPS26 PLEK2 AP2S1 RASGRP4 MCM3 AURKA CSE1L RIIAD1 RRM1 C20orf96 BHLHE41 WDHD1 ARMC12 AKAP9 MCC ALDH7A1 CMC2 MAGOH FILIP1 AQP3 TK1 CPEB4 PAFAH1B3 ARHGEF38 CEP120 ANKUB1 AKAP14 OSR1 NQO1 NR4A3 ATP5PO SMC2 IFT43 CDCA3 PFN2 ATP1B3 QSOX1 PPIA RUMY2 OFD1 CRABP2 TRAIP SECTM1 FBXO15 RPL41 RPLP0 MORN5 MGLL CROCC2 ANKDD1B CBX1 CITED2 TFF1 CFAP276 SLIRP MACIR C17orf107 RAB11FIP1 CDC6 ANXA8 SLBP WDR38 POLR3B RASSF1 FEN1 MCM7 LRRC39 SNAI3 CCNF NHSL3 EMP2 OR2L5 CCDC74B SLC51B CDCA7L RBBP7 CIMIP2B SERP1 DNAAF3 UBR7 KCTD19 TMEM106C NOD2 VWA3B DCXR RRBP1 ZNF396 HMGA1 ERCC6L DTL PKIG RNF25 DRC4 GPX2 PRDX4 RPL36A PKP3 HOMEZ SMIM5 PLCB2 CNIH4 TC2N FAM174A CCL26 NUGGC CFAP45 ANKRD45 ATG9B RPL39 NDUFS8 CFAP43 RPL12 BOC METTL5 MCM5 RPL7A RPS21 SPATA13 RAD18 TNNI3 CEP15 ABCC3 KIAA2012 GOT1 CFAP210 CDKL2 ATG9A RPLP1 PPA1 UQCRQ LGSN TAC3 OTUD4 FANCD2 SUMO4 WRN RPL37A SFMBT2 DCTPP1 HINT1 ABCC2 FANCB CBX5 DLGAP5 KCTD12 SOAT1 CD4 C16orf46 CCDC146 MAPK10 TMED9 SET B9D1 RAN VKORC1 PLA2G1B RSPH4A TIMM8B ZMYND10 ENO1 OAT CKMT1A NCSTN FIRRM TSPYL4 CARS1 GGCT IFT57 CKMT1B RSPH10B NCAPD3 MYO1B COBL ID1 PLK1 S100A16 EFHC1 ERLIN1 FAM81B HHLA2 GFPT1 PIK3AP1 DPEP2 INCENP CCDC69 FLOT2 PRAM1 PRMT2 KRT39 BARX2 MZT2B CIP2A TMEM106B SULT1E1 UQCC2 RBBP8 RBMX OR7D2 PRR11 HMGB3 FAM76B TMEM125 RPL29 GAPDH PRC1 HYDIN PSENEN ADGRD1 RPS19 BRCA1 NHP2 IL19 UBE2K PRKDC DZANK1 ATXN7L3B GPR161 KRT5 MAGEA10 CIMIP6 ANKRD66 NCAPH ODAD4 RAD51AP1 MNS1 PHGDH IMPDH2 DYNLT5 LTK IFITM3 CPSF4 NDUFA6 MYOF DUSP4 CTSV SLC6A12 LSM3 PREX1 TMPPE SNX22 CFAP298 IK AKR1C2 TNNC2 DNAH3 FSIP1 DACT3 WDR19 DHDH TLDC2 MAP3K19 SYS1 RPL39L TMEM212 INPP1 SMIM22 GBGT1 CAMTA1 FSTL4 E2F8 DUT SYAP1 ATP6V0D1 SNRPD3 LIMS1 COL24A1 RPL6 ETFB DNAAF11 LY6D POLE3 AK7 PKMYT1 ACY1 MGST1 ECT2 SLC27A2 ETNK1 NPM3 RBM24 CYB5R2 SAE1 RFC4 CLTC USH1C STK33 CFAP300 CFAP144 RRAD IFT70A SPIN2A TEKT1 DHFR DNAJC9 KIF3A CCNA2 SHMT2 NMU TCEA3 GOLM2 CENPM H3C8 CKAP2L LRRCC1 MKI67 RPS25 HMGN1 KIF21A GSTM4 EPB41L4B GPR65 LRRC75A YEATS4 LAMB1 PRRX1 CCDC137 CTAGE9 PRDM8 EXOSC5 SERPINB3 RACK1 TOP2A WLS SPRYD4 SH3RF2 GPR87 NFX1 MLF1 FHAD1 TACC3 KRT19 RFC5 FANCG ALOX5AP CAPSL KLK11 FOXP1 NCAPG2 HSPB1 CIMIP2C KRT17 MB FMO2 TMSB15A RGS22 PLP2 SOX15 EIF1AX MRPL11 BBS4 EML4 HINT2 PNRC1 SNRPG ATG4A HNMT DNAH10 NDUFB11 RPS18 SLC44A4 ANP32E CD82 HCFC1R1 SLC1A6 LAGE3 GBP3 DSCC1 TEX26 ZNF302 KCNMB1 SELENBP1 ZNF664 STOML3 SPAG6 PKIB RPS6 IL33 HELLS PPIL6 DNAAF6 CHRNA9 SUPT16H DNAH12 OPRD1 GPSM2 NAV3 RFX3 CENPH ASF1B MDK TTLL6 ERICH3 C19orf33 POLE2 KRT10 NEIL3 HR WDR72 RABAC1 CD200R1 MUCL1 ARL4D LSM5 ZNF93 SNRPE CCDC13 RGS4 CSRP2 PDCD6IP PRKRIP1 CFAP96 CXCL1 DYNC2I1 RAD51 ERI3 LYPD3 KIF13B MIS18BP1 CYP2B6 RAD21 PTPRH CCNI ARF5 IFT38 NTS DHRS9 LGALS1 RPL37 UBE2A MRPL51 PROM1 NEK2 GLCCI1 NIPSNAP3B RCCD1 BCAT2 ASRGL1 PABIR1 CDK1 ASPM FAM219A ZNF792 GOLGA4 SYNGR1 CLEC4E LRRC46 GINM1 PTTG1 PAICS PTMA HPRT1 CFAP90 SUSD4 UBE2C SGMS2 SMC3 MAGOHB SCGB3A2 MCUB BCAT1 PLK5 LRRC27 PRXL2A ROPN1L OR4D1 DRC2 MCM6 H2BC9 BARD1 EFCAB10 CFAP100 LCA5 CAP2 CLDN23 PSRC1 ZNF284 MYBL2 ELF1 RHOU SMIM15 ADH1C CACYBP LMNB2 CDC20 DNAI3 AGR3 ATP5MC3 RPS4X MRLN LMNA NPIPB6 USP30 PRKAR1A CCL4 RDM1 RPS15A RMND5B SEMA3C SKA2 HAT1 PCMT1 MND1 CFAP46 E2F1 TXNRD1 CFAP36 RHEB DYNLRB2 BUB3 PPIH LCTL PSME2 BRIP1 MED4 DENND1C SERPINB7 KLK10 H2AX ZBBX PKD2 MRPS16 CATSPERD MAPKAP1 CCDC80 LGALS3 CCDC89 SCAND1 HS6ST2 CALML3 FKBP3 BROX GMNC MUC16 SNTN SNRPD2 COL28A1 OTUB1 SMIM13 CCNDBP1 HNRNPA1 EXOSC9 NRARP XRCC2 CLEC2A SFXN3 CFAP57 MAD2L2 RPL10A ARID4B S100A2 POP5 KIF18A CFAP47 YPEL2 LAD1 EPAS1 BOLA3 B3GNT5 EREG TXNDC17 MTDH DDT DTYMK LXN PAGE5 JAKMIP2 ARL3 EAPP DDIAS AP2M1 ARHGAP23 RPS14 KIF20A ACKR3 SGO1 GNA14 MATN2 ODF2L ADRA2A CD38 CCNB2 BUB1 DEPDC1B SPHK1 TAX1BP1 KIF2C SCNN1G PBX4 NRP2 IQGAP2 NDC80 RPL30 RNF114 CHST9 HSPA14 GPM6A CCPG1 UNG ARX TMC5 SMTN ECT2L RAMP1 DSC3 ERH MT1X NUDT1 POU5F1B DAPL1 E2F2 ASPG ISLR CLIP1 CLMN OSCP1 ARHGEF39 NUCLEOLIN NDUFB9 COMMD4 TUBA4B TMA16 EIF3K IKBIP SIGLEC11 DNAI2 DCDC2 S100A10 MTFR2 HNRNPA3 ALDH3A2 NOTCH3 MCM10 SGO2 PXMP2 CDKN3 RERE IFI27L2 COPZ2 CENPW RAB9A CCDC33 IGSF3 PCNA SNX5 HROB ADIRF HSPH1 MTCL2 YPEL5 DLX3 EXOSC8 LCA5L AK9 ENKUR NPM1 JHY CDHR3 MPZL2 ENTPD3 CENPS CHAF1A RPS8 RPS10 CMTM7 ANGPTL5 AK8 UBE2L5 LSAMP NRM SPAG16 TUBA1B C10orf67 SPEF1 CFAP161 KNL1 RNASEH2B PA2G4 SUMO2 GSTA1 SPDL1 LRRC74B METTL1 JUP TEDC2 RTL8C GOLGB1 MYCT1 CDHR4 TCEAL9 ORC1 FAM171B FAM216B SCRN1 CBX3 IFITM1 SIVA1 TPPP3 LRRFIP1 TSPAN1 USP1 TMPO TIMM10 SRPK1 GSTA2 RANBP1 SECISBP2L SDHD SLC25A5 ORAI2 MPZ KRABD1 ANXA3 FSD1L ZNF90 CATIP CCDC78 PKM DNMT1 MAD2L1 RNF11 LMO7 HMMR FAM227A ANKRD12 RPL31 SMC4 CDH11 DNAAF1 MZT1 ABHD12B SAC3D1 PARPBP PADI3 SSC5D ENY2 PRIM1 KIF23 ZNF20 HHIP KIF9 VRK3 TICRR CLXN KIAA0753 ATP2A3 HMGN2 GGT5 RPL35 ENKD1 SNRPB RPL22 ADI1 RPL36 ANP32B EIF4A3 ADAM12 DDB2 MT1E NUF2 MTIF3 MAGED2 HYAL4 TTLL10 UQCRC1 RRM2 CRIP1 KRT13 NCCRP1 CD320 PACRG TRAF2 AJAP1 PHF19 KDM7A VPS29 SPAG1 PECAM1 RUMY4 MGAM CSGALNACT1 MUC13 CDCA2 BCL2L1 DNAI7 CFAP251 PKN1 CD164 PLA2G3 CENPF SERPINB4 ZNF367 MKX DYDC1 PDLIM5 C2orf15 FBLN1 KPNA2 TRERF1 CIBAR2 CFAP299 TYMS TLCD4 DTHD1 TVP23C-CDRT4 C11orf52 ZNF106 SPTSSA CLU LYPD6B RAB38 SPMIP6 CFAP74 CAPN15 H2AZ2 ZWINT ANKRD2 PON3 MUC15 RBM3 HMGB1 PZP DEK PBK THSD8 ZBP1 GINS1 SBSPON TNFRSF10A NOTCH2NLB MIF CENPI DNAH5 HCAR1 FABP6 OR2C3 NSD2 SPTSSB HSP90AA1 TSNAXIP1 SCGB2A1 SYT8 BTF3 CIMAP3 SNAI2 MAOB ANKFN1 SYTL5 NDUFA12 SPATA45 TPPP IL5RA PLEKHA3 MIS18A CFAP92 ASPH ARHGAP10 ARPC2 TOGARAM1 PCP4L1 CFAP107 RHOC BNIP3 PLEKHS1 CNN1 GABARAPL2 DNAAF4 CFAP263 GINS3 LDLRAD1 DNAI4 NR2C2AP TMEM97 LGALS7B PRR13 HAUS8 TUBA1A KCNMA1 ATP6V1G3 PTN TRAK1 SPACA9 APOBEC4 PRNP GSTP1 DRC1 CLINT1 GINS4 MAP1LC3B GRK4 CLEC2B LRR1 BBIP1 S100A14 LRRC4 NBPF10 VNN2 LRRC61 ERGIC3 ESCO2 CKAP5 ALCAM SKA3 MATK MAP9 TSHR TEAD4 TIPIN NUDT21 CDC25C HPGD LRRC71 CFAP65 FBXO5 RASL10B MOGAT3 CCDC81 DEPDC1 SMPD2 KIF18B RPS17 CHEK2 TNFRSF19 SKA1 C1orf141 EZH2 GEN1 CD59 CDC7 CD44 ADAP2 KIF20B SHANK2 FMN2 JPT1 H3C10 OLR1 FANK1 CISD1 KIFC1 TFF3 TEKT2 LRRIQ1 TOGARAM2 DIRAS2 MT1M LIG1 LSM2 PGAM1 CCDC148 TUBA4A IQGAP3 ADK PITPNB C7orf57 HMGB2 NSG1 NME1 CFAP44 TSPAN19 ENPP4 SCARA3 LGALS4 TMEM59 ASAH1 DKC1 RAB6A CCL15 RPA2 ADGRF4 DRC7 RPL27A CCDC30 IL4I1 ARMC3 MTURN CAPN1 TM7SF2 CDS1 C1orf87 SEC14L3 DMC1 RPS3A SMIM26 OIP5 DIAPH3 SMAP2 ARPP19 PLEKHB1 MASTL ANLN APOF RMI2 RPL14 UCP2 TJP3 CALD1 TFPT CD209 SUCLG1 KRTCAP3 MARCHF6 SDC1 IGFBP4 RGS9 TUBB TTC29 SAXO2 SLC29A2 MORN2 TSPO KRT18 HSP90B1 RSPH3 KIF4A MPHOSPH6 KNDC1 APOL6 NUP188 BAIAP2L1 EZR SAT2 PDE4A BIRC5 CDK2 CLCA4 PDLIM4 RPL18A C11orf16 PPM1H C1orf35 CDCA7 TUBB2B CCDC39 JAG1 GLIPR2 HNRNPAB ALDH4A1 KIF15 PSMA7 HYI CAPN13 CDRT4 CNTNAP2 LRRC18 LMNB1 E2F7 CFAP61 DNAH7 CTNNA1 WDR1 SERPINB13 DOCK8 CSTA DYNLT2B MYL6B ZBTB8B RGCC CPAP GOLM1 HNRNPA2B1 DNAH6 EEF1B2 TEKT4 FOXRED2 CCDC17 PFDN1 TPRKB AMPD1 RABGAP1L TM9SF2 UBL3 POLD1 COX4I1 DRC3 CDC25A RPL8 NICOL1 PIMREG TEX9 TUBG1 CFAP119 PSMB2 CIMAP1B CD9 OR9H1 CLCA2 CFAP206 SERPINB5 ARAP3 DNAJC12 ABHD2 MT3 MCM8 ZNF589 ARL6IP1 AKR1C3 UBE2S FCER1G ODAD1 ALDH1L1 TRIM59 KIF11 B4GALT6 SNRPF SPATA18 CAPN9 DLEC1 DCDC2B RAD54L ERICH2 HBP1 TTC16 KDM5B DONSON TINAGL1 FKBP10 CFAP69 ZFYVE26 AUNIP COX8A GTF3C6 TFDP1 PNPLA7 PAK1 CFAP221 CENPA MAPRE3 SLC25A6 UHRF1 SFN UCN3 SELENOK MYCBP NUSAP1 CTSB IQCE WDR76 DNAJA1 SACK1D MRPL1 EGFR PAK1IP1 NEK10 PPP1R42 NEK5 C22orf15 EMC9 GON7 HNRNPD TSPAN6 RPS5 RIBC1 C11orf97 RFC1 FOXM1 SPC25 SULT2B1 HAUS7 MARCHF10 PLEKHA1 PPA2 ORC6 COX7B SH3BGRL CDC45 SMIM14 EPPIN-WFDC6 ATP5MC1 CIB1 CDCA5 CADPS ODAD2 SLC35F2 SNRPN MFAP2 CLDN1 DRC10 ZSWIM5 USP16 DSN1 RGPD8 MT2A CAPN7 KIF22 SMPD3 SPATA4 MRPL3 CEP55 FAAP24 STAG3 CCNB1 RPS7 H2AC11 ARHGAP18 LGR6 RFC2 CCDC190 SRD5A2 KNSTRN TTF2 ST3GAL6 CDH24 C11orf96 KIFAP3 ZFYVE16 VPS13C GRIN1 CCNE2 CDK4 FOXJ1 RFTN1 SLITRK1 IGF1 PMF1 PTPN13 AP1M2 DCLRE1B MCM2 PIERCE1 RPL15 MZT2A ARG2 MAPK15 DRC9 TOMM5 ZMAT1 KMT2E GALM NEMP2 HJURP TOPBP1 MXD3 DNAJB9 IFT22 EPHX1 MT-CO3 UBE2T PUM3 IQUB LRRC23 DYNLT3 ABLIM2 MGME1 KRT8 MUC12 SPC24 RSPH1 GSTA3 MAK ZNF474 CYC1 CFAP99 ZCCHC14 SPAG5 NUP93 STAM2 CENPK LBR PCDHGA1 SPEF2 NCAPH2 BAIAP3 MS4A8 HIRIP3 BABAM1 PAX6 TMPRSS11D DNAH9 TMEM40 PDE3B ATAD5 PEX39 LOXL1 CRACD HAGHL XRCC6 NUDT15 H2AC13 RASSF9 PRDX2 CSKMT RPL32 DSTN RPS3 XKR4 TPD52L1 EMC2 MAP3K2 RPS13 ZFAT TCF19 ANXA8L1 EXO1 APOBEC3B PROB1 CRACR2A ACAT2 PIF1 GMNN BOD1L1 DAW1 ANKRD37 TP63 CFAP52 CD46 RPL21 TMA7 PIGR STMN1 SLC7A2 COMMD2 ENO4 RERG RPS12 SNCA REEP4 H2BC21 NPIPB15 NFATC2 CHD2 AKR1B10 RAB7A TTK GCC2 UBXN10 PLAC8 ANXA7 ZNF442 DNAJC18 COL23A1 PLEKHG7 IL7R H4C8 SYNE1 HOATZ KIAA0319 ATP6AP1 RAPGEFL1 PIH1D2 CENPE GPX3 SEC62 HP1BP3 EOMES CKAP2 BLCAP SYTL3 B3GNT9 ABCC6 RPL11 CTSS RPGR KIAA0232 BCAS1 ABLIM1 PDZD11 H2AZ1 FDPS DPCD TMEM190 CFAP77 CENPN DNALI1 CD24 VSNL1 RFC3 SRSF3 BUD23 TPX2 SHOC1 SOWAHA CFAP141 CES1 CCDC186 MCM4 NECTIN1 DYDC2
